Gene lists read by software from the paper's tables and supplementary files (Rummagene). Names were converted to human gene symbols, whatever the organism studied; row order is not kept.

Genes (7): FOS IL6 RPL22 RUNX2 SP7 TNFRSF11B VEGFA
Column: cells-13-01751.nxml-Table_2-Gene

Genes (8): CXCL8 FOS IL6 PTGS2 RUNX2 SP7 TNFRSF11B VEGFA
Column: cells-13-01751.nxml-Table_3-Gene

Paper: PMC11545369
